Paper: PMC3625363
Gene lists read by software from the paper's tables and supplementary files (Rummagene). Names were converted to human gene symbols, whatever the organism studied; row order is not kept.

Column: v1.xml-Table_1-Unnamed_1
Genes (13): CEP290 GUCY2D LRAT CRB1 SPATA7 CRX RPGRIP1 TULP1 RPE65 AIPL1 LCA5 RD3 IMPDH1
